Paper: PMC11040159
Source: Rummagene, which extracts columns of genes from supplementary tables. Genes are given as human symbols even where the study used another organism, and not in the table's order.

Column: geae005.nxml-Table_1-Gene_name
Genes (9): ACTB, CYP1A2, CCL20, IL6, GAPDH, CYP3A4, CYP3A5, NDP, BMP2

Column: geae005.nxml-Table_2-Symbol; geae005.nxml-Table_2-Ensembl_ID
Genes (89): IL3, CSF1, FGF19, FGF9, BMP3, AMH, IL12B, IL2, BMP2, IGF1, TNNT1, PGF, BMP8B, JAG1, LIF, FGF6, HBEGF, BMP6, LEFTY2, EREG, IL10, BDNF, LEFTY1, MDK, GDF10, CRIPTO, ACTB, RPLP0, GAPDH, SPP1, BMP5, HPRT1, THPO, FGF5, IL18, CSF3, NRG2, CSF2, INHA, CXCL1, FGF23, BMP10, FGF22, MSTN, TYMP, NDP, IL4, ERAP1, CSPG5, LTBP4, FGF2, IGF2, GDF11, BMP1, INHBA, FGF13, NGF, BMP7, VEGFD, NTF3, NRTN, FGF7, FGF11, B2M, GPI, ADA2, NRG3, GDNF, DKK1, VEGFC, NRG1, PDGFC, PTN, SLCO1A2, IL1A, TGFB1, INHBB, IL1B, FGF14, OSGIN1, BMP4, FGF17, JAG2, IL11, VEGFA, CLC, FGF1, NODAL, PSPN
